Paper: PMC10069134
Gene lists read by software from the paper's tables and supplementary files (Rummagene). Names were converted to human gene symbols, whatever the organism studied; row order is not kept.

Column: v1.xml-Table_1-2D; v1.xml-Table_1-4arm_0_2; v1.xml-Table_1-4arm_0_8
Genes (5): IL6, SERPINE1, VEGFA, CCL2, VCAM1

Column: v1.xml-Table_1-Unnamed_4
Genes (5): IL6, VEGFA, CCL2, IL17F, SERPINE1

Column: v1.xml-Table_1-Unnamed_5; v1.xml-Table_1-Unnamed_6
Genes (5): SERPINE1, LIF, VEGFA, IL17F, IL6

Column: v1.xml-Table_1-Unnamed_8
Genes (5): CCL4, FGF2, IL1A, SERPINE1, VEGFA
